Paper: PMC5753657
Gene lists read by software from the paper's tables and supplementary files (Rummagene). Names were converted to human gene symbols, whatever the organism studied; row order is not kept.

Column: medsci-05-00028.nxml--Gene
Caption: and determines the constitutive activation of this protein and, consequently, of the MAPK pathway (**Table 3**)  Recurrent hot spot mutations in uveal melanomaGNA11GNAQSF3B1EIF1AXPLCB4CYSLTR2BAP1
Genes (7): BAP1, CYSLTR2, EIF1AX, GNA11, GNAQ, PLCB4, SF3B1
